Paper: PMC12153184
Source: Rummagene, which extracts columns of genes from supplementary tables. Genes are given as human symbols even where the study used another organism, and not in the table's order.

Column: 13023_2025_3815_MOESM1_ESM.docx-1-Genes
Genes (100): EYA4, JUP, FLNC, PDLIM3, TNNT2, ANKRD1, PRKAG2, KCNE2, RAF1, GAA, CACNA1B, TNNC1, KCNE1, MYLK2, ANK2, GPD1L, TMEM70, CAV3, SCN4B, PTPN11, GJA5, MYBPC3, AARS2, KCNH2, MYL3, SYNPO2, PRDM16, MRPL44, SCN2B, ACTC1, MYL2, KCNJ2, SCN5A, NEBL, TCAP, CALR3, RANGRF, ACTA1, PLN, KCNQ1, KRAS, TTN, NPPA, COX15, PSEN1, CACNA1C, SOS1, CTNNA3, FHL1, ABCC9, DSP, KCNJ8, KCNJ5, MYPN, TMEM43, NEXN, ACAD9, SCO2, COX10, TPM1, SDHA, BAG3, LMNA, HCN4, DTNA, CASQ2, CSRP3, SCN1B, KCNE5, MYOM1, RBM20, MYOZ2, FBN1, LAMP2, SNTA1, PKP2, KCND3, KCNE3, CACNA2D1, AGK, EMD, DSG2, NKX2-5, MYH6, HEY2, JPH2, SCN3B, VCL, TMPO, RYR2, CACNB2, AKAP9, ACTN2, DSC2, TGFB3, KCNA5, TTR, TNNI3, DES, PSEN2
